Paper: PMC9309220
Source: Rummagene, which extracts columns of genes from supplementary tables. Genes are given as human symbols even where the study used another organism, and not in the table's order.

Column: DataSheet_1.docx-0-Gene_Name
Caption: Biotechnology, [Dalian] Co., Ltd., China. The primers used to amplify genes are shown in **Supplementary Table 1**  Click here for additional data file
Genes (9): FOSB, ACTB, IL6, IL22, CXCL11, CCL21, TNFSF8, IL17A, CXCL9
